Source: Rummagene, which extracts columns of genes from supplementary tables. Genes are given as human symbols even where the study used another organism, and not in the table's order.

Genes (7): ACOXL, ADCY3, ANXA11, CASTOR1, FAM117B, INS-IGF2, ITPR3
Column: media-1.docx-0-Supplementary_Table_1_SNPs_used_for_nonimmune_function_analyses_2

Paper: PMC10854352
